Gene lists read by software from the paper's tables and supplementary files (Rummagene). Names were converted to human gene symbols, whatever the organism studied; row order is not kept.

Genes (7): COMT, DNMT1, DNMT3A, DNMT3B, GAPDH, PDYN, SLC6A4
Column: v1.xml-Table_2-Human_gene

Paper: PMC5859566
